Paper: PMC5748673
Source: Rummagene, which extracts columns of genes from supplementary tables. Genes are given as human symbols even where the study used another organism, and not in the table's order.

Column: genes-08-00355.nxml--Gene
Caption: harbor variants in genes that have been reported in RetNet [20] to cause LCA/EOSRD (**Table 2**)  17 unrelated Brazilian probands diagnosed with LCA or early-onset retinal dystrophy and solved by pathogenic mutations in canonical LCA/ early-onset severe retinal dystrophies (EOSRD) disease genesRPE65chr1:68910540 C>TGUCY2DRDH12chr14:68195947 T>ACEP290chr12:88456563 A>CIQCB1CRB1chr1:197390718 G>AHomozygouschr1:197390591 T>CPRPH2SPATA7chr14:88892905 TAACA>TLRATNMNAT1chr1:10032168 G>Achr12:88514886 A>C
Genes (10): CEP290, CRB1, GUCY2D, IQCB1, LRAT, NMNAT1, PRPH2, RDH12, RPE65, SPATA7
